Paper: PMC4132587
Source: Rummagene, which extracts columns of genes from supplementary tables. Genes are given as human symbols even where the study used another organism, and not in the table's order.

Column: 2046-2530-2-14.pdf-1-Unknown
Genes (9): WDR19, TTC21B, IFT52, WDR35, IFT46, DYNC2H1, IFT80, DYNLL1, IFT88
